Paper: PMC7775317
Source: Rummagene, which extracts columns of genes from supplementary tables. Genes are given as human symbols even where the study used another organism, and not in the table's order.

Column: v1.xml-Table_1-SIRTUIN
Genes (7): SIRT3 SIRT5 SIRT7 SIRT2 SIRT6 SIRT1 SIRT4
